Gene lists read by software from the paper's tables and supplementary files (Rummagene). Names were converted to human gene symbols, whatever the organism studied; row order is not kept.

Genes (7): SIRT1, SIRT2, SIRT3, SIRT4, SIRT5, SIRT6, SIRT7
Column: 41598_2025_Article_21752.nxml--Gene

Paper: PMC12572264
